Gene lists read by software from the paper's tables and supplementary files (Rummagene). Names were converted to human gene symbols, whatever the organism studied; row order is not kept.

Genes (647): AARSD1 ABCF1 ABI1 ABLIM1 ACIN1 ACTB ACTC1 ADAR ADD1 ADD3 ADISSP ADNP AFDN AFF4 AGFG1 AHNAK AKAP1 ALB ANK3 ANKHD1 ANKRD11 ANKRD17 ANLN ANXA1 AP3D1 APBB1 API5 ARCN1 ARFGAP2 ARGLU1 ARHGAP21 ARHGAP35 ARHGDIA ARID4A ARPC5 ATE1 ATRX ATXN2L AURKAIP1 BAG3 BASP1 BAZ1B BAZ2A BBX BCAS3 BCCIP BCKDK BCLAF1 BCOR BICD2 BMS1 BOD1L1 BPTF BRAP BRCA1 BRD3 BRD4 BUD13 C10orf95 C11orf58 C1orf174 C1orf198 C1orf35 C1orf52 CACYBP CALD1 CAMSAP1 CAPRIN1 CASP3 CASP8 CAST CBX3 CBX5 CC2D1A CCAR1 CCDC43 CCDC50 CCDC8 CCNK CCS CCT5 CCT8 CD2AP CD99 CDC5L CDCA2 CDCA5 CDK11A CDK12 CDK13 CDK2 CDKN2AIP CDV3 CENPC CEP170 CEP350 CFDP1 CFL1 CGN CHAF1A CHAMP1 CHD3 CHD4 CHD5 CHD7 CHD8 CHEK2 CHERP CHMP2B CHMP4B CHMP5 CHORDC1 CIAPIN1 CKAP5 CLIC1 CLINT1 CMYA5 CNN3 CNOT12 COIL COL1A2 COL24A1 COPZ1 CORO1B CORO1C CPSF3 CPSF6 CRIP2 CRK CRKL CSDE1 CSRP1 CTBP2 CTNND1 CTPS1 CTTN CUEDC2 CWC15 CWF19L1 CWF19L2 CXADR CZIB DDX10 DDX17 DDX3Y DDX41 DDX42 DDX46 DEPDC4 DFFA DHX15 DHX29 DHX9 DIDO1 DIP2B DLGAP5 DNAJB1 DNAJB4 DNTTIP2 DOT1L DPYSL2 DPYSL3 DPYSL4 DSP DST DVL1 DVL2 DVL3 EDC4 EDF1 EEF1A1 EEF1D EEF2 EFHD2 EGLN1 EHBP1 EHMT1 EIF3CL EIF4B EIF4G1 EIF4G2 EIF4G3 EIF4H EIF5 EIF5A2 EIF5B ELF2 ELOA EMD EMILIN1 ENO1 ENSA EPB41L1 EPB41L2 EPB41L3 EPS15 EPS15L1 EPS8L2 ERBIN ERC1 ESF1 ESYT1 ETF1 EXOSC9 FAM107B FAM169A FAM32A FAM50A FAM76B FANCB FASN FCSK FEN1 FERMT2 FHIP2A FIP1L1 FKBP3 FLG2 FLNA FLNB FLNC FLRT3 FLYWCH2 FNBP4 FOXK1 FUBP1 FUBP3 FUS FXR1 FXR2 G3BP1 G3BP2 GAB1 GATAD2B GEMIN5 GNL3 GPALPP1 GPATCH1 GPATCH8 GPKOW GPN1 GSPT1 GTF2A1 GTF2E1 GTF2E2 GTF2I HBS1L HCFC1 HDAC1 HDDC2 HDGF HDGFL2 HDLBP HLA-B HMGB1 HMGB2 HMGXB4 HSPA1B HSPA1L HSPA6 HSPA8 IGBP1 IGF2BP1 IGF2BP2 IGF2R IK ILF3 ILKAP IRF2BP2 JCAD JMJD1C JPT1 KANK2 KDM3B KHSRP KIAA1549L KIAA1614 KIF11 KIF23 KIF5B KMT2A KNOP1 L3MBTL3 LARP1 LASP1 LBR LDHA LEMD3 LIMA1 LIMCH1 LIMD1 LIN54 LMLN LMO7 LPIN1 LPP LRRC59 LRRFIP1 LUC7L3 LUZP1 LYAR LYPLA2 LZTFL1 MACF1 MAGED2 MAP1A MAP1B MAP2 MAP7D3 MAPRE1 MAPT MARCKS MASTL MATR3 MAVS MBD5 MDK MECP2 MED1 MEF2D MEPCE MFAP1 MGA MKI67 MLLT6 MOB3A MORC2 MRE11 MRTFB MTDH MTMR12 MYCBP2 MYH9 MYO6 NACC1 NAP1L4 NASP NAT10 NBN NBPF4 NCK1 NCK2 NCOA6 NCOR1 NDRG1 NEBL NECTIN2 NEDD1 NFKBIE NIPBL NLRC3 NOC3L NOL6 NOLC1 NONO NOP58 NOPCHAP1 NR3C1 NSD3 NSFL1C NSUN2 NUCKS1 NUCLEOLIN NUDC NUDCD2 NUDT21 NUFIP2 NUMA1 NUMB NUMBL NUP153 NUP214 NUP43 NUP50 OBI1 ORC2 PA2G4 PALLD PALM2AKAP2 PAPOLA PARP1 PCBP1 PCBP2 PCMT1 PCNP PDAP1 PDCD4 PDLIM1 PDLIM4 PDLIM5 PEBP1 PES1 PFDN2 PFN1 PGAM1 PHAX PHF3 PIAS2 PICALM PIH1D1 PKM PLEKHA5 PLIN3 PLRG1 PLS3 PNISR POLA1 POLD3 POLDIP3 POLH PPIL4 PPM1G PPME1 PPP1R10 PPP1R12A PPP1R12C PPP1R18 PPP1R2B PPP4R3A PPP4R3B PRCC PRDX1 PRDX6 PRIM2 PRKAR2A PRMT7 PRPF40A PRRC2A PRRC2B PRUNE1 PSIP1 PSMD4 PSME3IP1 PSPC1 PTBP1 PTMS PTPN11 PUF60 PXN PYM1 RAB11FIP5 RABL6 RADX RAI1 RAI14 RAN RANBP1 RANBP2 RANBP3 RANBP9 RANGAP1 RASSF8 RBBP6 RBM10 RBM12 RBM17 RBM25 RBM27 RBM33 RBMS1 RBP3 RCC2 RCL1 RDX RFC4 RGPD8 RIF1 RNF113A RNF169 RP9 RPA1 RPAP3 RTF1 RTN4 RUVBL1 RUVBL2 SAFB SAFB2 SAP30BP SARNP SART1 SART3 SCAF1 SCAF11 SCML2 SDCBP SEPTIN9 SERBP1 SET SF1 SF3A1 SF3B1 SF3B2 SFPQ SFSWAP SH3BP5L SH3D19 SH3GL1 SLAIN2 SLC9C1 SLK SLU7 SMARCA5 SMCHD1 SMNDC1 SNAP29 SNCA SNW1 SNX1 SNX9 SON SPAG7 SPAG9 SPDL1 SPEN SPTAN1 SRPK2 SRRM1 SRRM2 SRSF11 SSB STAM STAMBP STAU1 STEEP1 STIP1 STMN1 STRAP STRN STRN4 SUB1 SUGP1 SUGP2 SUGT1 SURF6 SVIL SWAP70 TAF7 TAF7L TAF9 TAF9B TAGLN2 TARDBP TARS1 TBCB TBCD TCEA1 TCERG1 TCF20 TCOF1 TDRD3 TDRD7 TERB1 TES TEX15 THOC2 THRAP3 TIPRL TJP1 TJP2 TLN1 TMX1 TNIK TOP1 TOP2A TOP2B TOX4 TP53 TP53BP1 TPD52L2 TPR TPX2 TRIM25 TRIM28 TRIR TRMT6 TRPS1 TTF1 TTF2 TTN TUBA3E U2AF2 U2SURP UBA1 UBAP2 UBAP2L UBE2M UBN1 UIMC1 USP14 USP15 USP7 VAMP2 VAPB VASP VBP1 VCL VCPIP1 VIM WAPL WASF2 WASHC2C WBP11 WBP4 WDHD1 WDR33 WDR36 WDR81 WIPI2 WWOX XIAP XRN1 YAP1 YEATS2 YKT6 YLPM1 ZBTB33 ZBTB9 ZC3H11A ZC3H15 ZC3H18 ZC3H4 ZC3HAV1 ZCCHC17 ZDHHC5 ZFP91 ZFR ZKSCAN4 ZNF148 ZNF185 ZNF207 ZNF250 ZNF280C ZNF281 ZNF292 ZNF318 ZNF362 ZNF384 ZNF512 ZNF512B ZNF638 ZNF687 ZNF8 ZNF830 ZRANB2 ZSCAN21 ZYX
Column: supp_E15-12-0844v1_mc-E15-12-0844-s04.xlsx-Sheet1-Supplementary_Table_3_Proteins_detected_by_BioID_and_BioID2_controls_BioID_and_BioID2_enzyme_only
Caption: Supplemental Materials

Paper: PMC4831873
